Paper: PMC6704324
Gene lists read by software from the paper's tables and supplementary files (Rummagene). Names were converted to human gene symbols, whatever the organism studied; row order is not kept.

Column: ol-18-03-2985.nxml--MMPs
Caption: on the prognosis of patients. High expression of MMP16/20 was associated with better prognosis (**Table I**)  Prognostic association of MMPs expression in breast cancer according to bc-GenExMiner version 4.1MMP1MMP2MMP3MMP7MMP8MMP9MMP10MMP11MMP12MMP13MMP14MMP15MMP16MMP17MMP19MMP20MMP21MMP23BMMP24MMP25MMP26MMP27MMP28
Genes (23): MMP8 MMP19 MMP9 MMP1 MMP12 MMP21 MMP7 MMP14 MMP26 MMP28 MMP20 MMP3 MMP11 MMP15 MMP17 MMP25 MMP23B MMP13 MMP27 MMP10 MMP24 MMP2 MMP16
